Paper: PMC11088625
Gene lists read by software from the paper's tables and supplementary files (Rummagene). Names were converted to human gene symbols, whatever the organism studied; row order is not kept.

Column: 41598_2024_61774_MOESM1_ESM.pdf-1-HAND2
Genes (18): ABAT, ACTB, ACTN1, ATP1A2, BMP4, CACNB2, CALD1, CD38, FLNA, FOXO1, IGFBP5, KCNJ8, MYL6, P2RY1, PKP2, SGCA, SMTN, TGFBR3
